Source: Rummagene, which extracts columns of genes from supplementary tables. Genes are given as human symbols even where the study used another organism, and not in the table's order.

Genes (8): GAPDH, GPR146, FBLN1, PTPRJ, LTBP3, LBH, EFEMP2, ADAMTS7
Column: 41598_2024_73324_MOESM1_ESM.xlsx-Sheet1-Table_S1_The_primers_used_in_this_study

Genes (346): DBF4, CLSTN3, VASH1, EBF4, HIC1, ITGA4, SH2D3C, PGP, CARD11, SPC25, B3GNT9, BCLAF1, RBM42, VPS13A, RASSF6, NR2F1, PACSIN3, STARD4, KIF27, CALHM2, SIPA1, SMC5, FASTKD1, MRPL32, ARHGAP26, TGDS, SLC2A4RG, PLK4, PKIG, ARHGAP11A, ZDHHC24, SNX29, SMC2, ARL2, CBX6, PSMD9, ABHD8, CHST7, CATSPERB, MAD2L1, TTC21B, CHLSN, PUM2, SNRPE, CYGB, FMNL3, PACSIN1, SYNGR1, CHST2, ST6GALNAC6, ARHGAP5, BCKDK, GLIS2, PREX1, ST3GAL3, SUFU, SRPK1, OXNAD1, STXBP5, INSYN1, ZFYVE1, FMNL1, PHLDB3, GAPVD1, OBSL1, AHDC1, ZNF451, LSM5, THAP7, SNRPF, STK17B, SEPSECS, MAPKBP1, EEIG2, GSN, MICALL1, CHST14, OPRL1, GNL3, SNRPB2, SEL1L3, NOP58, REEP2, GALNT7, OLFML3, FCHO2, BMF, WTIP, PPIP5K2, NUF2, PLA2G7, ANAPC4, ZBTB41, FTL, UBR3, MRPL47, FYCO1, ORAI3, RFC3, ZNRD2, PRRC1, SLC22A17, ZBTB4, C1orf122, TNFRSF4, STAU2, BACC1, EEF1E1, SH2B2, CDC42SE2, MSC, TMEM200B, CYS1, MRPL48, POLR2H, TMEM160, LARP6, RENBP, DOP1A, FBLN1, MYL6B, PAG1, LYAR, VPS36, LDB1, SASS6, TMEM121, SNRPG, MRPL3, SLC45A1, LZTS2, DENND4C, DOK3, CDIPT, POU2F2, NUP37, INO80D, PHF1, RFTN1, PCDHGC3, ACP1, MRPL28, MRPL42, LBH, GTF3C1, ANXA6, CYCS, PLEKHM1, POMP, TOP2B, NME1, RC3H1, SAMD14, ARHGAP22, PLCL2, CNOT6L, PLXND1, ZNF319, GNA12, APBB1, FUZ, NHLRC4, CKS2, RFC4, ORAI2, RAD51AP1, VPS13D, WDR81, AHNAK, ZNF688, ADORA2A, TUT7, ADAMTSL2, FGFR1, MAST4, BAZ2B, VEGFB, SNRPC, IGDCC4, PBK, GP5, DDAH2, TAF1D, TXNDC12, EVI5L, LYN, ACVRL1, PLEKHG2, FXYD6, NDST1, CD84, ADPRH, ELMO1, AP1AR, PBXIP1, ATOX1, PALM, TMEM150A, GBGT1, HOMER3, CCDC102A, NUP50, GMNN, ADAMDEC1, ZNF747, STK10, CBX3, C16orf86, DNAJB14, MAP3K3, FRYL, BRIX1, P2RX4, GPR146, NSUN3, ZNF638, CHST12, WRN, GRAMD1A, PI4K2B, VPS13C, PBX2, SH3GL1, CUEDC1, SNRPA1, ERP29, GFI1, LYL1, C11orf68, FBXO17, ENG, FAM89B, SNRPD1, TMEM119, FNDC3A, TLR9, ETS1, GPR132, CHST11, CADM4, STIM2, CIAO2A, SASH1, GNPNAT1, UBE2T, ERAP1, SMARCAD1, CENPE, MND1, SEC24D, BICD2, IQGAP2, SNX21, HOXA4, IL18R1, UBE2C, HSPD1, NCKAP5L, EFEMP2, CBLB, RGS19, ACP2, RNF166, TIMCC, LIMA1, THAP8, DENND2B, EDEM1, YIF1A, LIMD2, EXOC3L2, MYG1, NAGPA, GPRIN3, RASGRF1, EGLN2, NDUFS8, ZFYVE16, PAPLN, NTNG2, FYN, ORAI1, TCEA2, PEDS1, TOM1L2, FSAF1, SLC30A9, TOLLIP, CRACD, CPNE3, NPTXR, ARL6IP4, SUN2, SLC41A2, DHX15, IGFBP6, CUL3, TMEM200C, SMARCD3, GRAP, NLRX1, CTSS, OVCA2, RNF4, CDCA3, HSPE1, ADAMTS7, ASPHD2, MTHFD2, IMPA1, LSM10, ZNF358, PPP1R3F, ZNF843, ATP8A1, ST3GAL2, STIM1, MRPL13, C19orf53, TNFSF12, ZER1, SKA3, OAZ1, WBP1, HNRNPC, TTF2, MAP7D1, SHISAL2A, SHISA4, SPNS1, ZNF362, CITED4, TIMM17B, EXOSC8, ZNF787, SSB, JAK3, CHMP4B, H2AZ1, TECPR2, LTBP3, SF3B1, PTGER4, PTAR1, PTPRJ, SS18L2
Column: 41598_2024_73324_MOESM2_ESM.xlsx-Table_S3-Table_S2_Co-expression_genes_of_SOCE_genes_according_to_the_correlation_analysis

Genes (5): ORAI1, ORAI3, STIM1, STIM2, ORAI2
Column: 41598_2024_73324_MOESM2_ESM.xlsx-Table_S3-Unnamed_3

Genes (7): LTBP3, LBH, PTPRJ, GPR146, FBLN1, EFEMP2, ADAMTS7
Column: 41598_2024_73324_MOESM7_ESM.xlsx-Sheet1-Unnamed_1

Paper: PMC11436956
